Source: Rummagene, which extracts columns of genes from supplementary tables. Genes are given as human symbols even where the study used another organism, and not in the table's order.

Genes (7): CYP27B1, CYP3A4, HDAC1, NANOG, POU5F1, SIRT1, SIRT2
Column: ijms-21-06181.nxml--Primer_Name
Caption: spanning all exons and highly specific. They are from Invitrogen and are described in **Table 1**  Primers sequenceshGAPDHOct-4Sox2NANOGPPAR-γHDAC1SIRT1SIRT2CYP3A4CYP27B1

Paper: PMC7504286
